Source: Rummagene, which extracts columns of genes from supplementary tables. Genes are given as human symbols even where the study used another organism, and not in the table's order.

Genes (7): ALYREF H2AC1 ABCF2 MTDH EMC1 EEF1D HTATSF1
Column: 12967_2025_Article_7179.nxml-Table_2-Accession

Paper: PMC12606820
